Gene lists read by software from the paper's tables and supplementary files (Rummagene). Names were converted to human gene symbols, whatever the organism studied; row order is not kept.

Genes (10): PURB P4HA2 ACAD8 METTL14 ATAD3A ANLN IGF2BP2 METTL3 GAPDH CDCA8
Column: 41419_2025_7864_MOESM1_ESM.docx-3-Unnamed_0

Paper: PMC12501296
